Source: Rummagene, which extracts columns of genes from supplementary tables. Genes are given as human symbols even where the study used another organism, and not in the table's order.

Genes (5): MYC, POU5F1, PROM1, VEGFA, ZEB2
Column: DataSheet_2.xlsx-SFig_3-Figure_3_B7H6_knockdown_by_siRNA_did_not_affect_the_expression_profile_of_tumor-associated_genes_in_PC_cells
Caption: The original contributions presented in the study are included in the article/ **Supplementary Material**  Click here for additional data file

Paper: PMC8929685
